Paper: PMC11368688 (part 20 of 34)
Source: Rummagene, which extracts columns of genes from supplementary tables. Genes are given as human symbols even where the study used another organism, and not in the table's order.

Column: mmc3.xlsx-RPE_cellular_component-Unnamed_777
Genes (14): ACP1 ARID1B CDC50A CRMP1 CTNNAL1 DPYSL2 GAPDH GLUL IGF2R LAMC1 MGLL NEXN USP39 VAMP3

Column: mmc3.xlsx-RPE_cellular_component-Unnamed_778
Genes (14): ABCB6 ARID1A ATP13A1 CAB39 EEF2 EFEMP2 HNRNPD LNPEP MTREX PARVA PTMA PYGM RHOB TACC1

Column: mmc3.xlsx-RPE_cellular_component-Unnamed_779
Genes (13): ALDH1L2 ATP6V1C2 EPB41 ERGIC3 HSP90AA1 KRT14 LLGL1 NUP155 PRKDC PSMC5 REEP6 RPLP2 VDAC1

Column: mmc3.xlsx-RPE_cellular_component-Unnamed_780
Genes (14): ACO1 AP1B1 CPSF7 CRMP1 DDX23 GALM HBA1 KHDRBS1 MOGS SF3B6 TCIRG1 TTC7B UGGT1 UQCRC1

Column: mmc3.xlsx-RPE_cellular_component-Unnamed_781
Genes (14): DPYSL2 GLYR1 HIP1 KRT2 NDUFS7 PDS5B PPP1R7 RALB SLC35F6 SRI SULF1 TACC1 TMCC2 UNC13D

Column: mmc3.xlsx-RPE_cellular_component-Unnamed_782
Genes (14): CCAR1 CLPTM1 EFEMP2 GPX4 IGFBP5 PSMD5 RAB5A RPL4 RPLP2 SDCBP SMC1A SPR SYNE2 TSFM

Column: mmc3.xlsx-RPE_cellular_component-Unnamed_783
Genes (13): ATP6V1A CRKL CSPG4 HBA1 NANS NME1 PIK3C2A PLEC PSMC5 THBS1 TOLLIP WDR77 ZC3HC1

Column: mmc3.xlsx-RPE_cellular_component-Unnamed_784
Genes (14): ADAM10 AKR7A2 ALDH1L1 DDX23 EPB41L1 GLYR1 PFAS PRPF3 SMARCE1 THRAP3 TIMP3 TTR VCL WTAP

Column: mmc3.xlsx-RPE_cellular_component-Unnamed_785
Genes (14): AP2A1 ARL3 ATIC CD46 EXOSC4 HNRNPA2B1 IQGAP2 KRT2 NDUFB3 RTN4 SMC1A SNAP29 TMPO ZYX

Column: mmc3.xlsx-RPE_cellular_component-Unnamed_786
Genes (14): CSTF3 GGCT LYZ MIF MYO1D MYOF PLEC PLEKHA7 RHOF RPL4 SNTB2 TARDBP TOLLIP TTR

Column: mmc3.xlsx-RPE_cellular_component-Unnamed_787
Genes (14): ATP6V1H CAT CSPG4 EGFR LIPG MBLAC2 MTDH NUP98 PDLIM7 PPP2R1A SLC27A2 SMARCE1 SNRPD3 STBD1

Column: mmc3.xlsx-RPE_cellular_component-Unnamed_788
Genes (14): CCT6A CDC42EP4 CLTA CLU GTF3C1 HNRNPA0 LASP1 MAPK1 MYO1C PEBP1 PFAS PFN2 SRP14 ZYX

Column: mmc3.xlsx-RPE_cellular_component-Unnamed_789
Genes (14): ATP6V1B2 CAT CD46 DVL3 FDPS HNRNPM MFGE8 MYO1D P2RX4 PDXP PSMA6 SGCD SSPN TLN1

Column: mmc3.xlsx-RPE_cellular_component-Unnamed_790
Genes (13): AASDHPPT AHNAK2 EPB41L2 GSTM2 HNRNPH1 IQGAP1 MAN2A1 PPP2R1A RTCB SEC61A1 TOLLIP UBE2N WDR33

Column: mmc3.xlsx-RPE_cellular_component-Unnamed_791
Genes (13): ATAD1 BAIAP2 CLTA GALNT1 GOLGA4 GPM6A LASP1 MBLAC2 MYH9 PPP1CA SNRPA TFRC VPS13C

Column: mmc3.xlsx-RPE_cellular_component-Unnamed_792
Genes (14): CAV1 CCT5 CLU CPNE1 CUX1 DSG2 HNRNPM KDM3B NPC1 PTBP1 SNRNP200 SNRPC SSPN ST13

Column: mmc3.xlsx-RPE_cellular_component-Unnamed_793
Genes (14): CYC1 DSC2 PYGL RAB38 RAB5B SCRIB SMCHD1 SRR SSR4 THOC2 TLN1 TXNL4A USP14 WDR33

Column: mmc3.xlsx-RPE_cellular_component-Unnamed_794
Genes (15): ATP6V1D BSCL2 C3 CAMK2D CHD4 CPNE1 FKBP4 LMNB2 PEPD PFKL PPP1CA QDPR SLC7A5 TCP1 UBE2N

Column: mmc3.xlsx-RPE_cellular_component-Unnamed_795
Genes (15): ACSL4 AHSA1 BAIAP2 CAVIN1 FUCA2 KDM3B MATR3 NIPBL PALS1 RAP2A S100A11 SETD3 SYMPK TCP1 TUBB6

Column: mmc3.xlsx-RPE_cellular_component-Unnamed_796
Genes (15): AARS1 C1orf35 C3 CPNE1 EIF5 GPD1L MTOR PAWR PPL PPP5C SF3B2 SFPQ SHMT1 SMCHD1 SNRPB2

Column: mmc3.xlsx-RPE_cellular_component-Unnamed_797
Genes (15): DCN FOXK1 LMNB2 LOXL1 MAGT1 MTHFD1 NCLN PLOD2 PTN RAD23B RAP2B RHOB SHMT1 SSR4 VASP

Column: mmc3.xlsx-RPE_cellular_component-Unnamed_798
Genes (15): CYBRD1 DDAH1 DSTN FAF2 KRT7 MT-ND1 PALM PSME2 RALY RCN1 SETD3 SUPT6H SYNE2 TCP1 VPS54

Column: mmc3.xlsx-RPE_cellular_component-Unnamed_799
Genes (15): BASP1 GSS H1-10 KRT9 LTBP2 MT-ND4 PAWR PRMT5 RFC2 SPINT1 THY1 TUBB6 UBA2 UBXN4 ZC3HC1

Column: mmc3.xlsx-RPE_cellular_component-Unnamed_800
Genes (15): AHCY BASP1 CRISPLD1 FOXK1 H1-5 HNRNPAB HSPB1 LNPK NOS1AP OLA1 PKP2 PLD1 RRAS SHMT1 UGDH

Column: mmc3.xlsx-RPE_cellular_component-Unnamed_801
Genes (15): CD47 CXADR FERMT2 IDUA KRT7 OXCT1 PKM PMPCB RAB5A RAP2B RFLNB SCPEP1 TXNL1 UGDH WTAP

Column: mmc3.xlsx-RPE_cellular_component-Unnamed_802
Genes (15): APP COTL1 CYBRD1 H1-10 ITGB4 MTA1 NUDC RABL3 SERINC1 SLC26A11 SNAP23 STAG2 SYNGR3 TUBB3 WDR5

Column: mmc3.xlsx-RPE_cellular_component-Unnamed_803
Genes (15): ABCD1 ATP1B2 BASP1 CA2 CISD2 DLD EDC4 GALNT2 GNAI1 H1-5 NPEPPS RCN2 SHMT2 SLC12A2 TUBA4A

Column: mmc3.xlsx-RPE_cellular_component-Unnamed_804
Genes (15): ARID1A DAD1 EPB41L3 HSPB1 IQGAP2 MAN2B2 NEXN NUTF2 RAB2A RFLNB SLC30A1 TALDO1 UGDH UNC13D XRCC6

Column: mmc3.xlsx-RPE_cellular_component-Unnamed_805
Genes (15): ABCA2 AKR1B1 CTSH CYB5R1 GLYR1 IMPDH2 MTA1 NUP214 PARVA PCYOX1L PKM PRDX1 PSMD5 YWHAH ZC3H14

Column: mmc3.xlsx-RPE_cellular_component-Unnamed_806
Genes (15): CBX3 CTNNB1 EGFR GNAQ GTF3C2 MAP2K2 PPP2CB RPLP2 RPS16 SHMT2 SMC1A SNAP23 TPR TUBB3 VCL

Column: mmc3.xlsx-RPE_cellular_component-Unnamed_807
Genes (15): ARID1B ATP6V1B2 CCT8 CSE1L DHX15 HBA1 HNRNPL LMAN1 MYO1C NDUFB7 NEXN NPEPPS SMARCE1 SNX4 VTA1

Column: mmc3.xlsx-RPE_cellular_component-Unnamed_808
Genes (15): APPL1 ATP1B1 CNN2 CUX1 EPB41 ERLIN2 HIP1 ITM2C PARVA PRPF31 RPS16 SGTA SNAP29 TALDO1 XPO7

Column: mmc3.xlsx-RPE_cellular_component-Unnamed_809
Genes (15): ACTN4 CAPZA1 CBX3 GATAD2A HNRNPM IMPDH2 KPNB1 MIF NDUFS2 NME1 PFKM PLEC PLIN2 SNX4 TBCB

Column: mmc3.xlsx-RPE_cellular_component-Unnamed_810
Genes (15): ANXA2 ATP2B3 DHX15 EPB41L1 HSD17B12 KRT5 LONP1 MYO1D NDUFA10 PLIN3 RPLP2 SCRN2 SF3A1 SNX27 WDR33

Column: mmc3.xlsx-RPE_cellular_component-Unnamed_811
Genes (15): CDC37 CNDP2 FADS3 HBA1 HIP1 KRT1 LAMA5 MAGI2 PIP PPP2R1A SARNP SEC63 SIAE SNRPD3 UBE2Z

Column: mmc3.xlsx-RPE_cellular_component-Unnamed_812
Genes (15): CAPG COL12A1 CRKL EI24 GSK3A ITM2C KRT6B MAPK1 NME1 PDXK RTN4IP1 SNTB2 SRSF7 TOP1 TRIM28

Column: mmc3.xlsx-RPE_cellular_component-Unnamed_813
Genes (15): ANK3 BST2 CSTB EPB41L1 FN1 GPC1 GRWD1 HNRNPM MTDH MTOR NAMPT PLEC PPP1CA RTCB SV2A

Column: mmc3.xlsx-RPE_cellular_component-Unnamed_814
Genes (15): ACTN4 AZGP1 CDC42EP4 MAT2B MYO1D NDUFC2 PHF5A RBM39 SARNP SMC3 SRRM1 SYT17 TUBB4A UFL1 WASL

Column: mmc3.xlsx-RPE_cellular_component-Unnamed_815
Genes (15): AP2M1 CNDP2 ILF2 KDM3B LAMA5 NID1 PDLIM4 PEX11B PPP2R1A SGCD SNTB2 SUPT16H TBCD VPS26B YKT6

Column: mmc3.xlsx-RPE_cellular_component-Unnamed_816
Genes (15): ATP5PB BAX COL12A1 CTR9 EPB41L2 FUS GJA1 MTDH PDLIM4 PYGL SMCHD1 SORBS2 SRSF7 TAX1BP3 YWHAE

Column: mmc3.xlsx-RPE_cellular_component-Unnamed_817
Genes (15): APEX1 ATP6AP1 CDC42EP4 CTNNBL1 CUL1 CUL3 HNRNPM LGALS3 NCSTN PLOD2 PNPO PPP1CA SNRPA1 TNFRSF14 TUBB

Column: mmc3.xlsx-RPE_cellular_component-Unnamed_818
Genes (15): BGN CAPN2 CAV1 CSTA LGALS3 LMNB2 MAT2B PABPN1 PFN1 RANBP2 RBM15 SERPINF1 SGCD SLC17A5 SLC26A11

Column: mmc3.xlsx-RPE_cellular_component-Unnamed_819
Genes (15): ACSL4 AGA CNDP2 COX7A2 DUSP3 EPB41L2 FRZB NUP210 PARP1 PLS3 PPM1A PSME2 RIDA SRPRA TRAPPC8

Column: mmc3.xlsx-RPE_cellular_component-Unnamed_820
Genes (15): ABCD3 ADD3 ALDOC KRT7 LPCAT1 NENF PSMD3 PYGB RNPEP RPA1 RPL7 SETD3 SRSF7 TUBB VPS4A

Column: mmc3.xlsx-RPE_cellular_component-Unnamed_821
Genes (15): ACAT2 ATP6V0A1 CAV1 CSTF1 HVCN1 IGFBP7 NASP NSDHL PAWR PI4KA PPL PPP1CA THY1 TMED9 YBX3

Column: mmc3.xlsx-RPE_cellular_component-Unnamed_822
Genes (15): ACSL4 ALDH1A3 ASH2L BGN CACNA2D1 CAD CCT3 CTSZ ERG28 FOXK1 LTA4H NUCKS1 PHC2 TMED5 UCHL1

Column: mmc3.xlsx-RPE_cellular_component-Unnamed_823
Genes (15): ADH5 CDC73 GBP1 GSTM3 IDH3G IGF2R MSI1 NUP107 OLA1 RAB10 RBM10 RPL7 SHMT2 SRPRA TUBB4B

Column: mmc3.xlsx-RPE_cellular_component-Unnamed_824
Genes (15): BDH2 BSG CXADR DSC1 GAPDH H1-10 KRT7 LMBRD1 NAT10 NUP43 PPL SCARB2 SCRIB STS TPR

Column: mmc3.xlsx-RPE_cellular_component-Unnamed_825
Genes (15): ACADM ANXA3 APEH APP ASH2L CAVIN1 DYNC1LI2 H1-5 HSP90AA1 KRT77 PRPH STAG2 TMED9 USP5 UTRN

Column: mmc3.xlsx-RPE_cellular_component-Unnamed_826
Genes (15): ABCB6 ALDH1A3 ANK2 ANXA5 DHX9 DYNC1LI2 FERMT2 GNAS LAMC1 NDUFB1 NME1 NUTF2 RAB35 RAB6B TUBB4B

Column: mmc3.xlsx-RPE_cellular_component-Unnamed_827
Genes (15): CAB39 EDIL3 GNAI1 HARS2 LAMC1 MTA1 NUP205 NUP43 PLA2G15 PLPP3 SHMT2 SYNE2 UBA1 VDAC1 VTA1

Column: mmc3.xlsx-RPE_cellular_component-Unnamed_828
Genes (15): BSG CAB39 CACYBP CMBL CTSH DHCR24 EPB41L2 EPB41L3 GNAQ HSP90AA1 KRT77 LNPEP MRPS9 PRKAR2A TES

Column: mmc3.xlsx-RPE_cellular_component-Unnamed_829
Genes (15): ALDH1L2 CCT8 DPYSL3 FABP5 FERMT2 HSP90AA1 HSP90AB1 NDUFS2 PAF1 RBP1 SF3B1 SRI SRSF1 TPM1 UGP2

Column: mmc3.xlsx-RPE_cellular_component-Unnamed_830
Genes (14): AP2A1 CBX3 COL1A2 DPM1 GNAI1 HDGF HNRNPL NME1 NOMO1 PIK3C2A PSPC1 SPR TUBB UGGT1

Column: mmc3.xlsx-RPE_cellular_component-Unnamed_831
Genes (13): ABCA2 ACSL4 AGPAT2 ALDH1A1 APPL1 DAB2IP DHX15 EPB41L3 NAE1 NAXE SF3A2 SFRP5 UBA1

Column: mmc3.xlsx-RPE_cellular_component-Unnamed_832
Genes (14): ADAR COL14A1 CTNNB1 DPYSL3 EPB41L2 FIP1L1 KIRREL1 KPNB1 LAMB1 PMPCA RAP1GDS1 SDCBP TIMP3 WDR77

Column: mmc3.xlsx-RPE_cellular_component-Unnamed_833
Genes (14): AMFR CFL2 EPS15 GANAB GATAD2B H1-0 MFN2 MYOF NAMPT PSPC1 RBBP9 RHOF THBS1 UGP2

Column: mmc3.xlsx-RPE_cellular_component-Unnamed_834
Genes (15): ABCA2 ADAM10 AKR7A2 ARFGEF2 ARID1B ATP6V1H HPRT1 NDUFAF1 PDXK PLOD3 PPL S100A13 SARNP SLC27A2 TUBB

Column: mmc3.xlsx-RPE_cellular_component-Unnamed_835
Genes (15): ACSL4 ADAM10 ARL3 ATIC CSTB CTNNB1 JAM3 MYO1C PSMF1 S100A9 SRP14 SUPT4H1 SURF4 TPM4 TUBB4B

Column: mmc3.xlsx-RPE_cellular_component-Unnamed_836
Genes (15): CKB EPB41 GHITM H1-0 HNRNPA1 LHPP LRPPRC LYZ MTDH PTPRF RAP1GDS1 STBD1 TAX1BP3 TSPAN3 VMA12

Column: mmc3.xlsx-RPE_cellular_component-Unnamed_837
Genes (15): AP2M1 ARID1B ASS1 CCT2 GANAB GDA LIPG MFGE8 P2RX4 PNPO PRDX6 RPL21 SNX27 UBA1 WBP11

Column: mmc3.xlsx-RPE_cellular_component-Unnamed_838
Genes (15): AHNAK2 ANXA2 ARMCX1 BAX BUB3 DDX5 EPB41L2 IQGAP1 NUP133 PEBP1 PPIB PPL SPINT1 TP53I3 TPM4

Column: mmc3.xlsx-RPE_cellular_component-Unnamed_839
Genes (14): CAMK2D DUSP3 EPB41 GALNT1 GPRC5B NCCRP1 PSMA6 RPRD2 TAP1 TFRC TMEM214 TUBB4B YWHAB ZFPL1

Column: mmc3.xlsx-RPE_cellular_component-Unnamed_840
Genes (15): AGL AK5 ALDOC ANXA7 CRK HNRNPA1 IPO5 MAN2A1 MAP4 NPC1 RPL21 RPL7 SNRPD2 SORBS3 TIAL1

Column: mmc3.xlsx-RPE_cellular_component-Unnamed_841
Genes (15): ANXA2 ARHGDIA ASH2L BCAS2 HNRNPA2B1 KRT77 MANBA MSN NCSTN NDUFS5 PLBD1 PRDX6 THOC1 TUBA1A VPS13C

Column: mmc3.xlsx-RPE_cellular_component-Unnamed_842
Genes (15): ATP2B2 CAPN2 DKC1 DSG2 GNAI1 PFKL PTPN11 SCAI SPINT1 TAP1 TBCD TFG UBXN6 USP14 WFS1

Column: mmc3.xlsx-RPE_cellular_component-Unnamed_843
Genes (15): AK5 BCAM CAT CTSC GLOD4 GSTO1 HNRNPA1 NCCRP1 NUP35 PRELP RAB5B SLC7A5 SORBS2 SRC USP14

Column: mmc3.xlsx-RPE_cellular_component-Unnamed_844
Genes (15): ANGPTL4 ATP5PB CTNNB1 GSTM2 HNRNPA2B1 MYLK PALM PALS1 PEF1 PLEKHA7 POGLUT1 PRPF19 PSMB6 SLC7A5 SNRPD2

Column: mmc3.xlsx-RPE_cellular_component-Unnamed_845
Genes (15): CLTA FBLN5 KRT77 NRP2 PALS1 PDHX PDLIM7 PRDX2 RBM15 REEP3 RNPEP SH3BGRL3 SNRPD2 TBCD VAC14

Column: mmc3.xlsx-RPE_cellular_component-Unnamed_846
Genes (16): AARS1 FKBP4 GNAI1 GOT1 IGFBP7 KRT16 MYH10 NDUFA8 PDGFRB PLS3 PPM1G S100A11 SART3 SEC61A1 SORBS2 TPM4

Column: mmc3.xlsx-RPE_cellular_component-Unnamed_847
Genes (16): ACP1 ADD3 DDB1 FERMT2 FUBP1 LTA4H MACF1 PFDN1 PLEKHA7 PPP5C PRELP RAB38 RCC1 SLC35F6 STT3B VAC14

Column: mmc3.xlsx-RPE_cellular_component-Unnamed_848
Genes (16): ANXA2 C1orf35 CTNNB1 FAF2 GTF3C1 LTBP3 MAGT1 NUP107 PDGFRB PDLIM7 PSMA7 PSPC1 RAB14 RAP2A RFC2 SLMAP

Column: mmc3.xlsx-RPE_cellular_component-Unnamed_849
Genes (16): APEH CISD1 CTNNB1 DCTN1 ELOB FBLN5 GPX4 HSPA4 KRR1 LOXL1 PKP2 PLS3 PTBP1 RHOB SMARCA1 VASP

Column: mmc3.xlsx-RPE_cellular_component-Unnamed_850
Genes (16): ADD3 ANXA6 ATP6V1C2 ATP6V1G1 CALD1 CDC5L CHD4 CMAS FAF2 GNAO1 H1-0 INSR KRT14 MAD2L1 SYMPK TPM4

Column: mmc3.xlsx-RPE_cellular_component-Unnamed_851
Genes (16): ANK2 ARID1B COA7 FABP5 GALM GTF3C1 KIF21A LTBP2 NDUFB4 RBM42 ROMO1 SLC35F6 SRSF9 THRAP3 TWF2 UROD

Column: mmc3.xlsx-RPE_cellular_component-Unnamed_852
Genes (16): ANXA2 CLIC4 COL1A2 CRISPLD1 DYNLRB1 HINT1 HNRNPA2B1 HSP90AB1 KRT19 KRT9 MAPK3 MTREX PTBP1 PTMA RALB TMEM38A

Column: mmc3.xlsx-RPE_cellular_component-Unnamed_853
Genes (16): ARL2 CAPZA1 CHD4 CMPK1 COL14A1 EPB41 FN1 GPX4 HARS2 NOS1AP OXCT1 RAB5A RAC3 SFPQ TAP2 TMED2

Column: mmc3.xlsx-RPE_cellular_component-Unnamed_854
Genes (16): ANK2 ANXA6 ATP6V1A CD47 CPSF7 FASN FXR1 GTF3C5 ITGB4 LNPEP PIP4K2C SBDS SCPEP1 SDHB SPCS2 WDFY2

Column: mmc3.xlsx-RPE_cellular_component-Unnamed_855
Genes (16): ALDH1L1 CLIC1 COTL1 DLD DYNLRB1 GTF3C4 PIN1 RBP1 SEC61A2 SLC26A11 SLC35F6 SNRNP40 SOSTDC1 SYNE2 THRAP3 WARS1

Column: mmc3.xlsx-RPE_cellular_component-Unnamed_856
Genes (16): ADSS2 COL18A1 EXOSC2 GNB2 GPX4 HLA-C HNRNPA2B1 IQGAP2 JAM3 NDUFS3 PSMD5 SF3B6 SFPQ SLC12A2 TPM1 TUBA4A

Column: mmc3.xlsx-RPE_cellular_component-Unnamed_857
Genes (16): CAPG CRKL EDC4 FN1 FXR1 HSPB1 IKBIP NDUFS7 PCYOX1L PLEKHA7 POLR1C PRKCB RAB2A SLC30A1 TECR TM9SF2

Column: mmc3.xlsx-RPE_cellular_component-Unnamed_858
Genes (16): ANXA1 CYB5R1 GGCT GOLGA4 GTF3C3 IGFBP5 NDUFB8 PCBP1 PIP4K2C PRDX1 SH3GLB2 SNAP29 SYNE2 THRAP3 XRCC6 YWHAH

Column: mmc3.xlsx-RPE_cellular_component-Unnamed_859
Genes (16): ALCAM CACNA2D1 CCT2 CDH3 CLSTN1 EGFR HNRNPA2B1 LMAN1 MAP2K2 MIF MYO1C NIBAN1 SET SPR TPM1 WARS1

Column: mmc3.xlsx-RPE_cellular_component-Unnamed_860
Genes (16): AHNAK2 CCT6A COL18A1 CSE1L CSTF2 EDC4 NID1 PLEKHA7 PPIB PTBP1 RPS16 RRBP1 SF3A1 UTRN WDR77 YWHAG

Column: mmc3.xlsx-RPE_cellular_component-Unnamed_861
Genes (16): ATP1B1 ATP6V1B2 GLUL IGF2R KRT5 MAP4 MAPK3 PDLIM7 PLEKHA7 SF3A3 SLC3A2 SNRPD3 TTR TUBA1A XRCC6 YWHAE

Column: mmc3.xlsx-RPE_cellular_component-Unnamed_862
Genes (16): ABCA7 ADD3 ADPRS AHNAK CUL3 CUX1 DDR2 EEF2 GOLGA4 IRF2BPL KRT1 MAPK1 MYO1C PLIN2 SCRIB UBXN6

Column: mmc3.xlsx-RPE_cellular_component-Unnamed_863
Genes (16): AHNAK2 CACNA2D1 CCN2 CKAP4 CNN2 GFPT1 GTF3C1 HSD17B12 KRT6B MACROH2A2 MMP14 MSN MYRIP RBBP5 SLC25A1 TARDBP

Column: mmc3.xlsx-RPE_cellular_component-Unnamed_864
Genes (16): AASDHPPT BST2 CAPZA1 CAT F11R FDPS FLRT3 MAP4 MYLK PODN PSMD3 PTBP1 RTCB STXBP1 SYNE2 TRAPPC1

Column: mmc3.xlsx-RPE_cellular_component-Unnamed_865
Genes (15): ACADS ACTN4 ATP6V0A1 CUX1 GATAD2A GPM6A HNRNPH1 IGF2R IGSF8 MAOB MYH9 MYOF NIBAN2 SYP TMED10

Column: mmc3.xlsx-RPE_cellular_component-Unnamed_866
Genes (16): ACO1 ATP6V1H ATXN10 CAD CCT5 GBA2 GLO1 GOLGA4 INSR MSN MYH10 PHF5A PTPRK SCRIB SNRPA TYR

Column: mmc3.xlsx-RPE_cellular_component-Unnamed_867
Genes (16): ADD1 ATP2B3 ATP6AP2 DPYSL2 DSC2 GFPT1 INPP5A LONP1 MYLK MYO1C PTBP1 SNRPC SUPT16H TMEM43 UBE2M YARS1

Column: mmc3.xlsx-RPE_cellular_component-Unnamed_868
Genes (16): BSCL2 EFEMP2 FKBP3 GATAD2A GLRX3 GRWD1 HDAC1 NUP54 PTPRF QDPR RAC3 SCRIB SIAE SYNE2 THOC2 UQCRQ

Column: mmc3.xlsx-RPE_cellular_component-Unnamed_869
Genes (14): APEX1 C3 CAPG CHD4 EFR3A FASN MYH10 MYOF NIPBL P2RX4 PSMC5 S100A13 SCAI TOP1

Column: mmc3.xlsx-RPE_cellular_component-Unnamed_870
Genes (16): ATAD3A ATP6V1H CAVIN1 DDX23 GPC1 GPD1L LONP1 MACF1 PABPN1 RIDA S100A6 SLC12A7 SRP9 SRSF3 SYMPK TFRC

Column: mmc3.xlsx-RPE_cellular_component-Unnamed_871
Genes (16): BSCL2 KRT2 MSN MYO1C PLOD2 PRNP PSME2 S100A9 SDHA SFPQ SMC3 SNRPB2 SRSF4 STX8 TUBB4A VPS4A

Column: mmc3.xlsx-RPE_cellular_component-Unnamed_872
Genes (16): ASPH ATP2B2 CSNK1G2 CSTF1 DCTN1 DDAH1 FLG FXR1 GRPEL1 NID1 PTPRF RAB33B RCC1 RPL4 TOP1 UROD

Column: mmc3.xlsx-RPE_cellular_component-Unnamed_873
Genes (16): ABCB6 AHCY ASPSCR1 CALD1 CSPG4 DSP MACF1 NFS1 P2RX4 PI4KA RAB5B RAD23B S100A10 THY1 UBA2 YWHAE

Column: mmc3.xlsx-RPE_cellular_component-Unnamed_874
Genes (16): ARL2 CUL3 KIF21A KRAS MYH10 NDUFB6 OLA1 PFAS PRPF4 SMC3 SNX27 SYNE2 TBL2 TFRC TXNL1 VDAC1

Column: mmc3.xlsx-RPE_cellular_component-Unnamed_875
Genes (16): AGA CD46 COL4A2 CXADR DCTN1 GSTM3 HNRNPR HTRA1 IDH3G ILF2 MSN PRKAR2A RHOBTB3 RPL13 SBDS ZC3HC1

Column: mmc3.xlsx-RPE_cellular_component-Unnamed_876
Genes (16): APP ATP2B2 CALD1 CLCN2 CTR9 DPP3 EPHB2 GLUL HNRNPAB IDUA KRT85 MOSPD2 PSMD3 STAG2 SV2A TOLLIP

Column: mmc3.xlsx-RPE_cellular_component-Unnamed_877
Genes (16): ATP6AP1 ATP6V0A1 CA2 CTNNBL1 DYNC1LI2 EEF2 EIF3B KIF21A MBLAC2 MCCC1 NUTF2 PIN1 RAB5B RING1 SBF1 WTAP

Column: mmc3.xlsx-RPE_cellular_component-Unnamed_878
Genes (15): ATP8A1 CAB39 CAD FLNA ILF2 KRT19 LRRN1 MAN2B2 MMP14 MYH10 PLA2G15 PMPCB TAP2 TCIRG1 WDR5

Column: mmc3.xlsx-RPE_cellular_component-Unnamed_879
Genes (15): ACTR1A AKR1B1 CD47 CLU COL4A2 CTR9 EDC4 EIF4H IGF2BP3 NCBP1 NOS1AP NUP58 PIAS1 PPP2CB RAB10

Column: mmc3.xlsx-RPE_cellular_component-Unnamed_880
Genes (16): CD9 CLTB CTNNBL1 DPP3 FBP2 GBP1 GNAQ HNRNPH3 PAF1 PARP1 SLC26A11 SNAP23 TLN1 TMEM175 TMOD1 XRCC6

Column: mmc3.xlsx-RPE_cellular_component-Unnamed_881
Genes (16): ACAT2 ACO1 ADSS2 CCT8 DAB2IP EIF3B FECH HNRNPL KRT19 LMBRD1 NUP214 PIK3C2A SCARB2 SDHB UBE2N ZC3H14

Column: mmc3.xlsx-RPE_cellular_component-Unnamed_882
Genes (16): ACAT2 ANXA3 APPL1 BAIAP2 BANF1 FAM169A GNAS GTF3C2 KRT19 NOS1AP NUCKS1 POGLUT2 PRPF6 RPS16 SDCBP SF3A2

Column: mmc3.xlsx-RPE_cellular_component-Unnamed_883
Genes (16): ABCB6 CD47 CPNE1 CYB5R1 HNRNPK KPNB1 KRT1 LMOD1 MYO1C NDUFA9 NDUFAF1 PARP1 PLPP3 RHBDD1 SART1 SGTA

Column: mmc3.xlsx-RPE_cellular_component-Unnamed_884
Genes (15): ACAT2 BDH1 COLGALT1 CPSF6 CSRP1 CUX1 DHX16 ENTPD8 NUP93 PPIG SCRN2 SLC26A11 SSR4 TBCB VDAC1

Column: mmc3.xlsx-RPE_cellular_component-Unnamed_885
Genes (16): ACTN4 ADSS2 CDC73 DYNLL1 GATAD2A GSK3A HSP90AB1 NUCKS1 PCMT1 PIP PPP1R10 PRKAR2A RPL4 SMARCC2 TCP1 WBP11

Column: mmc3.xlsx-RPE_cellular_component-Unnamed_886
Genes (16): ACAT2 AGPAT2 ANXA1 CSPG4 LMOD1 LONP1 NAMPT NDUFA10 NIBAN1 PDXK PEBP1 SRP14 STT3A TCIRG1 TPR TUBB6

Column: mmc3.xlsx-RPE_cellular_component-Unnamed_887
Genes (15): CD46 CSRP1 CSTB CYB5R1 EPS15 EXOSC10 IGF1R NME1-NME2 NUP133 SHMT1 SRI UBE2M UBE2Z UTRN WASL

Column: mmc3.xlsx-RPE_cellular_component-Unnamed_888
Genes (16): AEBP1 AGPAT4 AZGP1 CDC73 CSRP1 DHX9 IQGAP1 MATR3 PIK3C2A PTGFRN RAP2B SURF4 TRIM28 UBE2K VTA1 XRN2

Column: mmc3.xlsx-RPE_cellular_component-Unnamed_889
Genes (16): AP1G1 AP2M1 ARFGAP1 CACYBP CYBRD1 DDR2 GRWD1 NMNAT1 PCMT1 PSMA6 SPTAN1 SUPT4H1 TIMP3 TOP1 TPR UQCRC2

Column: mmc3.xlsx-RPE_cellular_component-Unnamed_890
Genes (16): ANXA7 ATP1B1 BASP1 BAX FOLR1 MTOR NDUFB10 NES NIBAN1 RBM39 RHOF SF1 TAX1BP3 TOLLIP UTRN VPS13C

Column: mmc3.xlsx-RPE_cellular_component-Unnamed_891
Genes (16): AGL CRAT DHX9 EIF4A3 ERGIC1 PBXIP1 PDLIM4 PNPO SLC27A2 SMC3 TCOF1 TSPAN6 UFC1 UGDH USP14 UTRN

Column: mmc3.xlsx-RPE_cellular_component-Unnamed_892
Genes (16): ACOT7 ADAR CBX8 CLU DDR2 DIPK2A F11R FUS ILF2 NCSTN PFN1 SLC35B2 SLC7A5 SRP14 STXBP1 VTA1

Column: mmc3.xlsx-RPE_cellular_component-Unnamed_893
Genes (16): AARS1 CACYBP CAPN2 COXFA4L2 CTR9 DDX5 GLRX3 IGSF8 NES NIBAN2 PKM POGLUT3 SLC3A2 SNRPA1 TSPAN3 TXNL4A

Column: mmc3.xlsx-RPE_cellular_component-Unnamed_894
Genes (16): AHCYL2 ATP1B1 CKAP4 CNP CTNNBL1 DUSP3 FRZB GATAD2B GLO1 MFGE8 PBXIP1 PFKL RPA1 TAGLN2 TUBB3 VAC14

Column: mmc3.xlsx-RPE_cellular_component-Unnamed_895
Genes (16): ADAR APRT BCKDHA CTSC IQGAP1 KTN1 NAXE NPEPPS NUP98 RIDA RNPEP S100A13 SCPEP1 SLC26A11 SRC UFC1

Column: mmc3.xlsx-RPE_cellular_component-Unnamed_896
Genes (16): CRB2 ELOB ERO1A F11R GLRX3 IGFBP7 LIG3 NASP NPC1 PARP1 PMVK PRPF19 S100A9 SAE1 SCD5 TALDO1

Column: mmc3.xlsx-RPE_cellular_component-Unnamed_897
Genes (16): ARHGDIA BAIAP2 CAMK2B CCT3 COTL1 FLG GATAD2B IGSF8 IMPDH2 NENF PCNA PHC2 PSMB6 RAB14 S100A6 TMEM109

Column: mmc3.xlsx-RPE_cellular_component-Unnamed_898
Genes (16): ACAT2 ACBD5 ADH5 BIN1 BUB3 IPO7 MLYCD NAT10 PFKL PRDM16 RPLP2 S100A13 S100A9 SMPDL3B TAGLN2 YBX3

Column: mmc3.xlsx-RPE_cellular_component-Unnamed_899
Genes (16): BCAM BDH2 DES FKBP10 HBA1 HLA-A NAXE NDUFB6 NUCKS1 RDH5 S100A10 S100A9 SART3 SF3B4 SLC12A2 TIAL1

Column: mmc3.xlsx-RPE_cellular_component-Unnamed_900
Genes (16): APEH ATP6V1C2 ATP6V1G1 BCAS2 BNC2 CDC73 CPNE1 FLG HTRA1 ITM2C LAMC1 LTA4H PMVK PSMB6 RAB2A TMEM106B

Column: mmc3.xlsx-RPE_cellular_component-Unnamed_901
Genes (16): ANXA5 BUB3 CYP27A1 DKC1 DLG3 NUP107 PAFAH1B1 PHGDH PLEC PRDX1 S100A6 SERPINB9 SH3BGRL3 SSR4 TPR VPS54

Column: mmc3.xlsx-RPE_cellular_component-Unnamed_902
Genes (16): ATP6V1A CAB39 CLIC4 EDIL3 FLNA GSTO1 KRR1 LSS MAP2K2 MYO1D PSIP1 S100A11 S100A9 TCP1 TIAL1 UTRN

Column: mmc3.xlsx-RPE_cellular_component-Unnamed_903
Genes (16): ACP1 ACTR1A BCAS2 CAMK2A CISD2 CMBL CSE1L DHX9 EPHB2 GAPDH MRPS9 PPP2R1A RAP2B S100A10 SBF1 SLK

Column: mmc3.xlsx-RPE_cellular_component-Unnamed_904
Genes (16): ALDH1L2 ATP6AP1 C1orf35 CCNA2 CNN3 COL12A1 CST3 DKC1 DUT FABP5 HSPG2 HTRA1 MAPK3 PRMT5 USP5 VTA1

Column: mmc3.xlsx-RPE_cellular_component-Unnamed_905
Genes (15): CACYBP CAPZA1 CMAS COL1A2 FASTKD4 FBP2 FLNA GLDC HNRNPM IFITM3 NDUFS6 NSDHL PHGDH RCN2 RHOB

Column: mmc3.xlsx-RPE_cellular_component-Unnamed_906
Genes (15): ACTR1A ATP6V1C2 DIPK2A EGFR GBP1 GSTO1 HSD17B14 IL33 MAT2B NDUFS2 SBSPON SDHB SEH1L SRSF1 SRSF9

Column: mmc3.xlsx-RPE_cellular_component-Unnamed_907
Genes (16): ALDH1A1 BAG2 CCT6A CNN3 CROCC FBN1 GALM GOT1 HDGF MTREX MYBBP1A PKM SIRPA SLK TYR UGGT1

Column: mmc3.xlsx-RPE_cellular_component-Unnamed_908
Genes (16): ATP6AP1 CLIC1 CNDP2 COL14A1 DCPS FKBP1A NAXE NONO NSDHL NUP155 PITPNB PSMA7 RFC1 SDCBP SMARCA1 VPS54

Column: mmc3.xlsx-RPE_cellular_component-Unnamed_909
Genes (16): ADAR ATP6V1B2 CFL2 COLEC12 DHCR24 FLNA GBP1 HLA-C LLGL1 PGAM1 RALB RBP1 SNRNP40 SRSF7 THBS1 TP53BP1

Column: mmc3.xlsx-RPE_cellular_component-Unnamed_910
Genes (16): ACTR1A BAG2 CMPK1 ERLIN2 GATAD2B GPC1 HPRT1 IMPDH2 NDUFAF1 PGM1 PPP1CA PSME1 RAB5A SF3B6 TM9SF2 UBAC2

Column: mmc3.xlsx-RPE_cellular_component-Unnamed_911
Genes (16): ADAM10 ARFGEF2 ATP6V1A BGN GNAS GOT1 ITM2C JAM3 MOG NDUFB9 REEP6 RNMT S100A13 SMARCA1 SUN1 TUBB4A

Column: mmc3.xlsx-RPE_cellular_component-Unnamed_912
Genes (16): ALDH1L1 ANXA1 CKB DHCR24 EXOSC2 HSP90AB1 KDSR LIN7C NCBP3 PDIA5 PPP1R7 PSMA7 RTCA S100A9 SRPRA YWHAE

Column: mmc3.xlsx-RPE_cellular_component-Unnamed_913
Genes (16): CCT2 CLSTN1 CMPK1 CUL3 DPP7 IQGAP2 LHPP LRPPRC MYO1D NOG PGAM1 POLR1C SPR SSRP1 TAPT1 TSN

Column: mmc3.xlsx-RPE_cellular_component-Unnamed_914
Genes (15): ARFGEF2 ARL3 CMPK1 COL12A1 CSTA EXOSC8 KRT7 MTA2 PCYOX1L PGM1 PPIB SAR1B SET SLC3A2 SNX27

Column: mmc3.xlsx-RPE_cellular_component-Unnamed_915
Genes (16): AHNAK BUB3 EXOSC2 FBN1 GGCT GHITM GNAS GPRC5B HNRNPUL1 MYL9 NUCB1 PPIG PSMD3 SPTAN1 TMED9 WDR77

Column: mmc3.xlsx-RPE_cellular_component-Unnamed_916
Genes (16): ADPRS AFDN ALDH1A3 ASS1 ATP6V0A1 CCT5 CKAP4 CRK EGFR HSP90AB1 IRF2BPL LMNB2 MYO7A POLR1C RPRD2 WBP11

Column: mmc3.xlsx-RPE_cellular_component-Unnamed_917
Genes (16): BGN CAD CCT6A DLAT DPP7 FLRT3 LYZ MACROH2A2 SET SHMT2 SMPD4 SORBS3 SPTAN1 TIAL1 TUBA1A XRCC5

Column: mmc3.xlsx-RPE_cellular_component-Unnamed_918
Genes (16): AP2A2 ATP6V1B2 BCAS2 BSG CMPK1 GBA2 GPS1 LMNB1 NDUFC2 RAB10 SLC25A12 SPTAN1 STXBP1 TARDBP UBXN6 YWHAB

Column: mmc3.xlsx-RPE_cellular_component-Unnamed_919
Genes (16): AASDHPPT ACADS ADD1 ADPRS ANXA7 ATP6AP2 BDH1 DKC1 GHITM GLOD4 HDAC1 HSP90AA1 PSMA6 SCRN1 SRPRA VPS26B

Column: mmc3.xlsx-RPE_cellular_component-Unnamed_920
Genes (15): ANGPTL4 ANXA3 AP1M1 ASS1 CGNL1 GPM6A GSTO1 IPO5 MACROH2A2 NME1 RFC4 SNRPA SRC TMED9 TSPAN6

Column: mmc3.xlsx-RPE_cellular_component-Unnamed_921
Genes (16): AK1 ATP5PB CCT5 HNRNPA3 MGLL PRDX2 PTGIS RAB11FIP1 REEP3 SLC23A2 SPTAN1 STXBP1 THOC1 TJP1 TKT UBA1

Column: mmc3.xlsx-RPE_cellular_component-Unnamed_922
Genes (16): ABCB6 AGRN DSC2 EPB41L2 FARSB HDAC1 KRT16 NDUFS1 PDGFRB PDK1 PPA1 PTP4A3 RBM15 RCC1 SNRPC YWHAB

Column: mmc3.xlsx-RPE_cellular_component-Unnamed_923
Genes (16): ANXA7 DDB1 DES FAF2 FLNA HSPB8 MACROH2A2 NDUFC2 NRF1 PRKAR2A PRNP SRC SYNGR1 THOC2 TMX1 UGP2

Column: mmc3.xlsx-RPE_cellular_component-Unnamed_924
Genes (16): ASPH CLIC4 CYP2U1 GOT1 LTBP3 MAN2B1 MCCC1 NIPBL PLXNA1 RBM25 REEP3 STXBP1 SYMPK TSPAN6 TUBB VPS26B

Column: mmc3.xlsx-RPE_cellular_component-Unnamed_925
Genes (16): ACSL4 AK1 DSP ELOB ERGIC1 FUBP1 GPD1L MTA1 NIBAN2 QDPR RCC1 RING1 SNRPB2 SRI TRAPPC1 TSPAN14

Column: mmc3.xlsx-RPE_cellular_component-Unnamed_926
Genes (16): BSG CNP COG6 COTL1 DES EIF4H GJA1 HSPA4 MRTO4 NIPBL PGK1 PPA1 PSMA7 RALY RAP1GDS1 RHOBTB3

Column: mmc3.xlsx-RPE_cellular_component-Unnamed_927
Genes (16): ALG12 DLG3 EMILIN1 FBP2 GANAB GLO1 GPD1L HLA-B HNRNPU INSR MACROH2A2 MLYCD PIK3C2A SMARCA1 UROD ZNF207

Column: mmc3.xlsx-RPE_cellular_component-Unnamed_928
Genes (16): CDC5L CLIC4 CSE1L GJA1 HSP90AA1 MAVS PADI2 PPL PRKCD PTPRA RANBP2 RHOF SRC STXBP1 TWF2 UBA2

Column: mmc3.xlsx-RPE_cellular_component-Unnamed_929
Genes (16): CBX3 COA7 CRB2 CROCC HINT1 HK1 KRT9 MAPK3 MOSPD2 NIBAN2 PLOD2 PPP3CB PTN RING1 SLC27A2 TRAPPC8

Column: mmc3.xlsx-RPE_cellular_component-Unnamed_930
Genes (16): ARL2 CNN2 DDAH2 HIP1 HSP90AB1 MRTO4 PDLIM3 PEF1 PGK1 PTPRD RAC3 SIN3A SRP14 TMED4 TRAPPC8 TUBB4B

Column: mmc3.xlsx-RPE_cellular_component-Unnamed_931
Genes (16): CAMK2B CMPK1 CXADR DDX18 FASN FBP2 GLDC GLO1 HNRNPA1 HNRNPK LPCAT1 NDRG1 RAB14 RLBP1 SBDS ZFYVE16

Column: mmc3.xlsx-RPE_cellular_component-Unnamed_932
Genes (16): APP ATP8A1 BRD4 DDAH1 GTF3C5 HHATL IQGAP1 PADI2 PIN1 PRDX6 SEC62 SMPDL3B SOSTDC1 SRC TM9SF2 YWHAZ

Column: mmc3.xlsx-RPE_cellular_component-Unnamed_933
Genes (16): ARHGDIA CPPED1 CRB2 CROCC DCPS DDX39B DES GNB2 GTF3C4 HSPB1 NUP205 PPP1R10 RTN4 SPINT1 THY1 TMED7

Column: mmc3.xlsx-RPE_cellular_component-Unnamed_934
Genes (16): ACBD5 ATP6V1G1 DDAH2 EIF4A3 EPN1 EXOSC10 EXOSC2 GDPD5 NCCRP1 OLA1 PEF1 PIAS1 PLPP6 PRKCB SNRNP40 VBP1

Column: mmc3.xlsx-RPE_cellular_component-Unnamed_935
Genes (16): CLIC4 CXADR FN3KRP FNBP4 FSCN1 GNAQ HNRNPK PCBP1 PNPLA6 POLR1C PSMF1 RAB14 RPS8 SNAP23 SNRPD2 XRN2

Column: mmc3.xlsx-RPE_cellular_component-Unnamed_936
Genes (16): ALCAM APP CCT8 CD9 ERLIN1 HSPG2 ILK KRT77 NDUFS3 SF1 SH3GLB2 SMPDL3B SNTB2 TM9SF2 TXNL4A ZC3H14

Column: mmc3.xlsx-RPE_cellular_component-Unnamed_937
Genes (16): CAPG DDX17 DES FBP2 GNAI1 KPNB1 KRT18 MTDH PFKL PPP1R10 RAB6B RPS16 SET STXBP2 TCOF1 YWHAG

Column: mmc3.xlsx-RPE_cellular_component-Unnamed_938
Genes (16): AMFR ATP6V1G1 CA2 CDC42EP4 CSTF2 EXOSC10 GLUL GTF3C3 KRT5 PADI2 PKP4 PSMB6 RRBP1 SERPINA1 SERPINB4 SMU1

Column: mmc3.xlsx-RPE_cellular_component-Unnamed_939
Genes (16): AFDN CLIC4 CROCC CTBP1 DEK DPYSL3 EEF2 GOLGA2 GPC1 KRT1 MAN2B2 PRDM16 SF3A3 SGCD SUGT1 XRN2

Column: mmc3.xlsx-RPE_cellular_component-Unnamed_940
Genes (16): ADPRS AHNAK AKAP8L AKR1B1 CLIC1 CUL3 HSPG2 MMP14 PRELP RHOB SF1 SLC2A1 TUBB VMA12 XPO7 XRCC5

Column: mmc3.xlsx-RPE_cellular_component-Unnamed_941
Genes (16): ACTN4 AP2M1 ATP6V1C2 CAV1 CKAP4 CSTA CTNNB1 DDAH2 DYNLL1 FBP2 FDXR GNAQ KHSRP MACROH2A2 PODN TCOF1

Column: mmc3.xlsx-RPE_cellular_component-Unnamed_942
Genes (15): BAX CAMK2A CAMK2D CCT8 FBLN5 HLA-C LAMA5 NME1-NME2 PADI2 RBBP5 RRBP1 STXBP1 TPM2 TRA2B VPS54

Column: mmc3.xlsx-RPE_cellular_component-Unnamed_943
Genes (15): ACO1 ACSL4 AGA CROCC HNRNPK NDUFA5 NIBAN2 PPME1 SUGT1 TPM4 TSPAN8 UBE2M UBXN4 WDR24 ZDHHC5

Column: mmc3.xlsx-RPE_cellular_component-Unnamed_944
Genes (16): AGL AHNAK APPL1 ATAD3A CLIC1 DPYSL2 ERMP1 GLO1 LCMT1 PICALM PSMD3 RAB5A SLC35F6 TM9SF2 TRIM28 VAPB

Column: mmc3.xlsx-RPE_cellular_component-Unnamed_945
Genes (16): ALKBH5 ANXA2 ATP6V0A1 ATP6V1A CKAP4 DBNL DDAH2 EFEMP2 GRWD1 KPNB1 NCSTN PCNA PLXNA1 PSAT1 RAP1GDS1 YARS1

Column: mmc3.xlsx-RPE_cellular_component-Unnamed_946
Genes (16): ALDH1L1 ANXA1 CAD G6PD GANAB GPX4 HDAC1 HLA-C NUP35 PAK1IP1 PSMC5 RBM12B RBM39 SCRN2 SRPRB TPM2

Column: mmc3.xlsx-RPE_cellular_component-Unnamed_947
Genes (15): ADD1 ANXA6 CCNA2 CCT3 DDX23 DSP FOLR1 FTL GYG1 HNRNPK NDUFA6 PDLIM4 PIP RABGGTA SCAI

Column: mmc3.xlsx-RPE_cellular_component-Unnamed_948
Genes (16): ACOT7 ATAD3A DDX3X FUS GAP43 IQGAP2 KRT2 OSTF1 PDHA1 PDXK POR SCARB2 SRSF3 STT3B THRAP3 TM9SF2

Column: mmc3.xlsx-RPE_cellular_component-Unnamed_949
Genes (16): ABI2 CNP CSTB GGCT HNRNPA2B1 HSD17B4 KDM1A KRT6A PCNA PSAT1 PTN RPL4 SDHA SLC3A2 SNRPA1 SRSF4

Column: mmc3.xlsx-RPE_cellular_component-Unnamed_950
Genes (16): ANXA1 ARGLU1 CCT6A CSPG4 FN1 GRPEL1 JUP LGALS3 MAD2L1 PAK1IP1 RCC1 RHOBTB3 RSU1 SORCS2 TUBB4B VMA12

Column: mmc3.xlsx-RPE_cellular_component-Unnamed_951
Genes (16): AHNAK ATP6V1B2 AZGP1 DSP FASTKD5 FHL1 FTL MGLL MTX3 NCAM2 NDUFS4 NFS1 NUP210 PFAS PIP4K2C SUMF2

Column: mmc3.xlsx-RPE_cellular_component-Unnamed_952
Genes (16): ABCB6 ACOT7 ACTN1 AP2M1 CD46 CKAP4 ERLIN2 MAP1B PDHA1 PLRG1 PRDX6 PRPF4 PSIP1 RPA1 SNU13 WARS1

Column: mmc3.xlsx-RPE_cellular_component-Unnamed_953
Genes (16): APRT BAX CLIC4 COL18A1 HSPA2 IL33 KRT6A NCOR2 NPM1 NUP43 PLIN2 RIDA SLC3A2 SNX25 TOLLIP VDAC1

Column: mmc3.xlsx-RPE_cellular_component-Unnamed_954
Genes (16): AASDHPPT AGL ATP6AP2 ERBIN HNRNPR MBLAC2 MCCC1 MYBBP1A PLD1 PLEKHA7 PRKCD RHOBTB3 RSU1 TFIP11 TRA2A VPS4A
